Source: Rummagene, which extracts columns of genes from supplementary tables. Genes are given as human symbols even where the study used another organism, and not in the table's order.

Genes (10): ITPR2, ABCG2, SLC2A9, PTTG1IP, DNM1L, ITGA6, RASGEF1C, RPS6KA5, THSD7B, CLNK
Column: pyaa062_suppl_supplementary_table_s2.docx-0-Gene
Caption: rs17246501 showed the most significant association (P = 2.35 × 10–30) with uric acid (**supplementary Table 2**)  Click here for additional data file

Genes (7): NAALADL2, POMT1, WWOX, KAZN, CD8B2, LRP1B, ITPKB
Column: pyaa062_suppl_supplementary_table_s3.docx-0-Gene
Caption: (P = .0120), and rs4371296 (P = .0499) were also significantly associated with neuroticism (**supplementary Table 3**)  Click here for additional data file

Paper: PMC7816676
